Paper: PMC4534831
Source: Rummagene, which extracts columns of genes from supplementary tables. Genes are given as human symbols even where the study used another organism, and not in the table's order.

Column: fimmu-06-00416.nxml--Unnamed_0
Caption: Unlike group 2 and group 3 ILCs, murine cNK cells and ILC**1**  Phenotype of mouse and human ILCsSURFACE MOLECULESCD90CD127CD117NK1.1NKp46/NKp44CD25ST-2Sca-1TRANSCRIPTION FACTORSID2Gata3RORγtT-betEomesNFIL3MOLECULES INVOLVED IN ILC–T CELL INTERACTION/ILC ACTIVATIONCD69MHC class IICD80CD86CD40CD30LOX40LICOSICOSLRANKLTRAIL
Genes (16): CD40, ID2, CD86, SDCBP2, CD69, IL7R, TNFSF11, KIT, TBX21, ICOSLG, TNFSF10, THY1, CD80, ICOS, NFIL3, TNFSF8
